Paper: PMC10614308
Source: Rummagene, which extracts columns of genes from supplementary tables. Genes are given as human symbols even where the study used another organism, and not in the table's order.

Column: 13059_2023_3088_MOESM3_ESM.xlsx-Table_S1-Unnamed_2
Caption: CHESS **3**  Additional file 3: Table S5. Types of Alternative Splicing events captured in CHESS 3 and other datasets as measured against the MANE transcripts. Only transcripts on primary scaffolds of the GRCH38 were considered in this comparison. Furthermore, coordinates of CDSs were adjusted to the first stop codon with gffread
Genes (261): SPAG1, PDZD2, RPL37A, CALML6, ZDHHC11B, ANKRD36, NGRN, AGBL2, SYT8, CCDC17, KIF25, MRI1, TFAP2E, LRRC74B, IDO2, WSB1, SCN9A, MS4A2, KHSRP, GSTM2, WNT1, CAPN12, SGSM3, PDE6B, ADAMTS17, GOLGA8R, CWC25, PARVG, ULK3, CENPT, TTC32, AGT, MDC1, RGPD3, ANKRD36C, GABRE, ERBB4, TEX55, TENM4, TEX46, GOLGA8M, NTN5, PAN2, FNBP4, SAXO3, DPY19L2, ACAD11, TEPSIN, GJB7, FGF9, CFAP61, AKR1C1, ANKAR, PLCH2, SHISA8, MINDY4B, CCNP, RAD52, CRYGS, RPL37, REELD1, AUP1, ANK1, HELT, EGFL8, ATP8B4, SLC17A9, FHIT, ANKRD55, ACP4, TRAF5, PTCRA, CCS, MCM9, SPDYE6, AMHR2, RLN3, CSMD1, IGSF9B, DRD4, SLC30A10, COL24A1, CELA1, LRRC18, SNRPD1, GOLGA8Q, CHTF18, PAX2, CCDC13, HTRA4, MOGAT3, DLL3, ARGLU1, ANLN, DST, NCOR2, POLN, FAM236D, SYCE2, CRIP3, ANKDD1B, SLC1A7, HK3, PIK3R2, SCART1, DEFB124, MEI1, KLK15, AMY1B, UBXN11, GLCCI1, KIF24, BFSP2, SHROOM3, CNGB1, TBX10, SLC34A3, RFX7, HEG1, TOMT, SCML4, SOHLH2, SLC2A14, EFHC1, LOC728743, PROX2, RASSF4, UNC5CL, SPAG4, ADGB, L3HYPDH, MAP3K13, IFITM10, SLC2A11, TMEM11, VSIG8, IQCF2, CCDC78, AMY1C, LY6G5C, ANO2, OPN5, ZNF546, C8orf33, SPACA6, AKAP3, DQX1, RGS11, DACH2, SRMS, OBSCN, DRC12, LRIT1, OVGP1, TLL2, UBAP1L, PRSS16, TET3, RBM28, ARMH1, CFAP70, FBN3, IQANK1, ALX3, PRSS56, GOLGA8F, CR1L, NHERF4, MYH7B, PLEKHG4B, WFDC3, STARD10, HIPK4, RPL27A, SLC26A5, ADH1A, WDR37, EEF1G, EVX2, ZC3HAV1L, HCN3, RGPD4, TPSD1, HGFAC, ZP1, SPIDR, MAGI1, PHF21B, MAPK15, LRRD1, SLC16A5, CYP4F8, EXOC3L2, KCNH8, DNAH17, RAPGEF2, FADS3, KLHL14, ZFHX4, TTN, ANKRD35, MOGAT1, ANKRD9, GUCA1B, HLA-DQA2, AMY1A, MCOLN3, KIF13A, ABCA10, CACNA1D, COL20A1, UGT2B15, ACCS, VSIG10L2, PSD, CRYBB2, KIF17, NAIP, KLHDC9, FCRLB, ACKR2, DYNLT2, ABCA7, C1orf52, CIMAP1B, EPOR, AAK1, PLA2G6, GRIN3B, BPIFA3, LRRIQ3, SLC28A3, DCST2, MATCAP1, FAM90A1, HECTD4, MFRP, ECI1, AOPEP, MASP2, LCN8, TMPRSS11B, ASIP, GRID2IP, HDAC2, AAAS, FBRSL1, MYO16, ASXL1, TOGARAM2, TRPM1, TUBA4B, LRRC7, UQCRB, HDC, GOLGA8B, SLC2A4RG, CIMAP2, B4GALNT3, PP2D1, QTRT1
